Paper: PMC6924162
Gene lists read by software from the paper's tables and supplementary files (Rummagene). Names were converted to human gene symbols, whatever the organism studied; row order is not kept.

Column: ol-19-01-0671.nxml--Gene
Caption: top 10 upregulated and downregulated genes after POLR1B knockdown in A549 cells are listed **Table I**  Top 10 up- and downregulated genes following POLR1B knockdown in A549 cellsEREGSTC2RAB39BPCK2IL11ULBP1TRIB3H1F0BCAT1DDIT3IFIT1VTCN1TPM1GRAMD3NANOS1HSPA1AHSPA1BIFITM10TPM2RAP1A
Genes (20): BCAT1, DDIT3, EREG, GRAMD2B, H1-0, HSPA1A, HSPA1B, IFIT1, IFITM10, IL11, NANOS1, PCK2, RAB39B, RAP1A, STC2, TPM1, TPM2, TRIB3, ULBP1, VTCN1
